Gene lists read by software from the paper's tables and supplementary files (Rummagene). Names were converted to human gene symbols, whatever the organism studied; row order is not kept.

Genes (8): C12orf57, C9, C5, C2, C7, C4A, C3, C6
Column: sensors-21-05700.nxml--Unnamed_0
Caption: parameter D relating to the declared parameter of the range D by the manufacturer. **Table 11**  Comparison of the detection range D for 10 cameras and the producer declarationCameraC1C2C3C4C5C6C7C8C9C10

Paper: PMC8434484
